Paper: PMC12318008 (part 1 of 2)
Source: Rummagene, which extracts columns of genes from supplementary tables. Genes are given as human symbols even where the study used another organism, and not in the table's order.

Column: 41467_2025_62252_MOESM1_ESM.pdf-19-TF
Genes (25): AHR, ATF2, CDK9, EGR1, FOS, FOSL2, HDAC1, HNF4G, JUNB, KLF5, KLF9, MXI1, NR3C1, PAX8, PBX3, REST, RUNX2, SFPQ, SMAD3, SMARCA4, SOX2, SP1, TEAD1, YAP1, ZHX2

Column: 41467_2025_62252_MOESM3_ESM.xlsx-1A-regulator
Genes (1478): ADNP, AEBP2, AFF1, AFF4, AGO1, AGO2, AHDC1, AHR, AICDA, AKAP8, AKNA, ALKBH1, ALOX5, ALYREF, ANAPC1, APC, APOBEC3B, AR, ARHGAP35, ARID1A, ARID1B, ARID2, ARID3A, ARID3B, ARID4A, ARID4B, ARID5B, ARNT, ASCL1, ASF1A, ASH1L, ASH2L, ASPSCR1, ASXL1, ASXL2, ATAD3A, ATF1, ATF2, ATF3, ATF4, ATF5, ATF6, ATF7, ATM, ATOH1, ATOH8, ATR, ATRX, ATXN7L3, BACC1, BACH1, BACH2, BAHCC1, BAHD1, BAP1, BATF, BATF3, BCL10, BCL11A, BCL11B, BCL3, BCL6, BCL6B, BCLAF1, BCOR, BDP1, BHLHE40, BICRA, BMAL1, BMI1, BNC2, BPTF, BRAF, BRCA1, BRCA2, BRD1, BRD2, BRD3, BRD4, BRD7, BRD8, BRD9, BRF1, BRF2, BRPF1, BRPF3, CAMTA2, CARM1, CASZ1, CAVIN1, CBFA2T2, CBFA2T3, CBFB, CBLL2, CBX1, CBX2, CBX3, CBX5, CBX6, CBX7, CBX8, CC2D1A, CCAR2, CCND2, CCNE1, CCNT1, CCNT2, CDC16, CDC5L, CDC73, CDK12, CDK2, CDK6, CDK7, CDK8, CDK9, CDKN1B, CDT1, CDX2, CDX4, CDYL2, CEBPA, CEBPB, CEBPD, CEBPG, CEBPZ, CERS6, CGGBP1, CHAF1A, CHAMP1, CHCHD3, CHD1, CHD2, CHD3, CHD4, CHD6, CHD7, CHD8, CHUK, CIC, CLOCK, CNOT3, COBLL1, COPS2, CPSF1, CPSF2, CPSF3, CPSF4, CPSF6, CREB1, CREB3, CREB3L1, CREB3L2, CREB5, CREBBP, CREM, CRTC1, CRTC2, CRY1, CSDC2, CSDE1, CSNK2A1, CSRNP3, CSTF2, CSTF3, CTBP1, CTBP2, CTCF, CTCFL, CTNNB1, CTR9, CTSG, CUL4A, CUL4B, CUX1, CXXC1, CXXC5, DACH1, DBP, DCP2, DDIT3, DDX11, DDX17, DDX20, DDX21, DDX39B, DDX5, DDX55, DEAF1, DEK, DIDO1, DLX4, DLX5, DLX6, DMAP1, DMC1, DMTF1, DNA2, DNMT1, DNMT3A, DNMT3B, DONSON, DOT1L, DPF1, DPF2, DR1, DRAP1, DROSHA, DTL, DUX4, DYRK1A, DZIP1, E2F1, E2F2, E2F3, E2F4, E2F5, E2F6, E2F7, E2F8, E4F1, EBF1, EBF3, EEA1, EED, EGFR, EGR1, EGR2, EHF, EHMT2, ELANE, ELF1, ELF2, ELF3, ELF4, ELK1, ELK3, ELK4, ELL2, EMSY, EMX1, EN1, EOMES, EP300, EP400, EPAS1, EPCAM, ERCC2, ERCC3, ERCC6, ERCC8, ERF, ERG, ESR1, ESR2, ESRRA, ESRRB, ESRRG, ETS1, ETS2, ETV1, ETV4, ETV5, ETV6, EWSR1, EZH1, EZH2, FANCD2, FANCM, FBP1, FEZF1, FGFR1, FIP1L1, FLI1, FMR1, FOS, FOSB, FOSL1, FOSL2, FOXA1, FOXA2, FOXA3, FOXB1, FOXC1, FOXC2, FOXF1, FOXF2, FOXJ2, FOXJ3, FOXK1, FOXK2, FOXL2, FOXM1, FOXO1, FOXO3, FOXO4, FOXP1, FOXP4, FOXS1, FUBP1, FUBP3, FUS, FXR1, FXR2, GABPA, GABPB1, GABPB2, GATA1, GATA2, GATA3, GATA4, GATA6, GATAD1, GATAD2A, GATAD2B, GFI1, GFI1B, GLI2, GLI4, GLIS1, GLIS2, GLIS3, GLMP, GLYR1, GMEB1, GMEB2, GPN1, GREB1, GRHL1, GRHL2, GRHL3, GTF2A2, GTF2B, GTF2E2, GTF2F1, GTF2I, GTF3A, GTF3C2, GUCY1B1, GZF1, HAND1, HAND2, HAT1, HBP1, HCFC1, HDAC1, HDAC2, HDAC3, HDAC4, HDAC6, HDAC8, HDAC9, HDGF, HECTD1, HES1, HES2, HES4, HEXIM1, HEY1, HEY2, HEYL, HHEX, HIC1, HIC2, HIF1A, HINFP, HIRA, HIVEP1, HLF, HLTF, HMBOX1, HMG20A, HMG20B, HMGA1, HMGA2, HMGB1, HMGB2, HMGN2, HMGN3, HMGXB3, HMGXB4, HNF1A, HNF1B, HNF4A, HNF4G, HNRNPA2B1, HNRNPC, HNRNPH1, HNRNPK, HNRNPL, HNRNPLL, HNRNPUL1, HOMEZ, HOXA13, HOXA3, HOXA4, HOXA5, HOXA7, HOXB13, HOXB5, HOXB6, HOXB8, HOXC5, HOXC9, HOXD1, HSF1, HSF2, HSF4, ICE1, ID3, IFI16, IKZF1, IKZF2, IKZF3, IKZF4, IKZF5, ILF3, ILK, ING2, ING4, ING5, INO80, INSM2, INSR, INTS10, INTS11, INTS12, INTS13, INTS15, INTS3, INTS5, INTS6, IRF1, IRF2, IRF2BP2, IRF3, IRF4, IRF5, IRF8, IRF9, ISL1, ISL2, ISX, JADE3, JARID2, JAZF1, JDP2, JMJD1C, JMJD6, JRK, JUN, JUNB, JUND, KANSL1, KANSL3, KAT2A, KAT2B, KAT6A, KAT6B, KAT7, KAT8, KDM1A, KDM2A, KDM2B, KDM3A, KDM3B, KDM4A, KDM4B, KDM4C, KDM5A, KDM5B, KDM5C, KDM5D, KDM6A, KDM6B, KHSRP, KLF1, KLF10, KLF11, KLF12, KLF13, KLF14, KLF15, KLF16, KLF17, KLF3, KLF4, KLF5, KLF6, KLF7, KLF8, KLF9, KMT2A, KMT2B, KMT2C, KMT2D, KRABD5, L3MBTL2, L3MBTL3, LARP7, LBX2, LCOR, LCORL, LDB1, LEF1, LEO1, LHX2, LHX5, LHX6, LIN28B, LIN54, LMNA, LMNB1, LMO2, LMO3, LMTK3, LRRFIP1, LYL1, MAF, MAF1, MAFB, MAFF, MAFG, MAFK, MAML1, MAP1LC3B, MAP2K1, MAPK1, MATR3, MAU2, MAX, MAZ, MBD1, MBD2, MBD3, MBD3L2, MBD4, MBNL3, MCM2, MCM3, MCM5, MCM7, MCRS1, MDM2, MEAF6, MECOM, MECP2, MED1, MED12, MED13, MED16, MED21, MED25, MED26, MED31, MED7, MED8, MEF2A, MEF2B, MEF2C, MEF2D, MEIS1, MEIS2, MEN1, METTL14, METTL3, MGA, MIER1, MIER2, MIER3, MIF, MITF, MIXL1, MKI67, MLLT1, MLLT10, MLLT3, MLLT6, MLX, MLXIP, MNT, MNX1, MORC2, MPHOSPH8, MRE11, MRTFA, MRTFB, MSH6, MSX2, MTA1, MTA2, MTA3, MTF1, MTF2, MTHFD1, MTOR, MXD1, MXD3, MXD4, MXI1, MYB, MYBBP1A, MYBL2, MYC, MYCN, MYF5, MYH11, MYNN, MYOD1, MYOG, MYRF, MZF1, NAIF1, NANOG, NAT10, NBN, NCAPG, NCAPG2, NCAPH2, NCBP1, NCOA1, NCOA2, NCOA3, NCOA4, NCOA5, NCOA6, NCOR1, NCOR2, NEDD4, NELFA, NELFCD, NELFE, NETO2, NEUROD1, NFAT5, NFATC1, NFATC2, NFATC3, NFATC4, NFE2, NFE2L1, NFE2L2, NFIA, NFIB, NFIC, NFIL3, NFIX, NFKB1, NFKB2, NFKBIZ, NFRKB, NFXL1, NFYA, NFYB, NFYC, NIPBL, NKRF, NKX2-1, NKX2-2, NKX2-5, NKX3-1, NKX6-1, NONO, NOS2, NOTCH1, NPAS2, NPM1, NR0B1, NR0B2, NR1H2, NR1H3, NR2C1, NR2C2, NR2E3, NR2F1, NR2F2, NR2F6, NR3C1, NR4A1, NR5A1, NR5A2, NRF1, NRIP1, NRL, NRP2, NSD2, NUFIP1, NUP153, NUP93, NUP98, NUTM1, OBI1, OGA, OGT, ONECUT1, ONECUT2, OSR1, OSR2, OTX1, OTX2, OVOL1, OVOL2, OVOL3, PADI2, PAF1, PARP1, PATZ1, PAWR, PAX2, PAX5, PAX6, PAX7, PAX8, PAXIP1, PBRM1, PBX1, PBX2, PBX3, PBX4, PBXIP1, PCBP1, PCBP2, PCF11, PCGF2, PCGF3, PDX1, PGR, PHB1, PHB2, PHF10, PHF13, PHF19, PHF2, PHF20, PHF21A, PHF5A, PHF6, PHF8, PHIP, PHOX2B, PHTF2, PIAS1, PITX1, PITX3, PKNOX1, PLAG1, PLRG1, PLSCR1, PML, POGZ, POLR2C, POLR3C, POU2AF1, POU2AF2, POU2F1, POU2F2, POU2F3, POU3F2, POU5F1, POU6F1, PPARA, PPARD, PPARG, PPP1R10, PPP2CA, PPP2R1A, PRDM1, PRDM10, PRDM11, PRDM15, PRDM2, PRDM4, PRDM6, PREB, PRKCQ, PRKDC, PRMT1, PRMT5, PROSER1, PROX1, PRPF4, PRRX2, PRTN3, PSIP1, PSMD1, PTBP1, PTF1A, PTTG1, PYGO2, QRICH1, QSER1, RAC1, RAD21, RAD21L1, RAD51, RAG1, RARA, RARB, RARG, RB1, RBAK, RBBP4, RBBP5, RBBP7, RBFOX2, RBL1, RBM22, RBM25, RBM39, RBPJ, RCOR1, RCOR2, REC8, REL, RELA, RELB, REPIN1, RERE, REST, RFX1, RFX3, RFX5, RFX7, RFXANK, RFXAP, RHOXF2B, RING1, RIOK2, RIOX2, RLF, RNASEH2A, RNF2, RORA, RORB, RPA2, RREB1, RTF1, RUNX1, RUNX1T1, RUNX2, RUNX3, RUVBL1, RUVBL2, RXRA, RXRB, RYBP, SAFB, SAFB2, SALL1, SALL2, SALL4, SAMD1, SAP130, SAP30, SATB1, SATB2, SCMH1, SCRT1, SCRT2, SET, SETD1A, SETDB1, SETX, SF3B1, SFPQ, SGF29, SHOX2, SIN3A, SIN3B, SIRT1, SIRT6, SIX1, SIX2, SIX4, SIX5, SKI, SKIC8, SKIL, SKP2, SLC30A9, SMAD1, SMAD2, SMAD3, SMAD4, SMAD5, SMAD9, SMARCA1, SMARCA2, SMARCA4, SMARCA5, SMARCAL1, SMARCB1, SMARCC1, SMARCC2, SMARCD1, SMARCE1, SMC1A, SMC1B, SMC2, SMC3, SMCHD1, SNAI1, SNAI2, SNAPC2, SNAPC4, SNAPC5, SNIP1, SOX1, SOX10, SOX13, SOX15, SOX17, SOX18, SOX2, SOX5, SOX6, SOX8, SOX9, SP1, SP110, SP140, SP140L, SP2, SP3, SP4, SP5, SP7, SPDEF, SPEN, SPI1, SPIN1, SREBF1, SREBF2, SRF, SRSF1, SRSF3, SRSF4, SRSF9, SS18, SS18L1, SSRP1, STAG1, STAG2, STAG3, STAT1, STAT3, STAT5A, STAT5B, STAT6, SUMO1, SUMO2, SUPT20H, SUPT5H, SUPT6H, SUZ12, SVIL, TAF1, TAF15, TAF1C, TAF3, TAF5L, TAF7, TAF9B, TAL1, TARDBP, TBL1XR1, TBL1Y, TBP, TBPL1, TBX18, TBX2, TBX21, TBX3, TBX5, TCF12, TCF15, TCF21, TCF25, TCF3, TCF4, TCF7, TCF7L1, TCF7L2, TCFL5, TEAD1, TEAD2, TEAD3, TEAD4, TEF, TERF1, TERF2, TET1, TET2, TET3, TFAM, TFAP2A, TFAP2B, TFAP2C, TFAP4, TFCP2, TFCP2L1, TFDP1, TFDP2, TFE3, TFEB, TGIF2, TGIF2LX, THAP1, THAP11, THAP12, THAP7, THAP8, THAP9, THOC5, THRA, THRAP3, THRB, TIGD3, TIGD6, TLE3, TLX1, TLX3, TOE1, TOP1, TOP2A, TOP2B, TOX, TOX2, TOX4, TP53, TP53BP1, TP63, TP73, TRAFD1, TRERF1, TRIB3, TRIM22, TRIM24, TRIM25, TRIM28, TRIP13, TRPS1, TRRAP, TSC1, TSC22D2, TSC22D4, TSHZ1, TSHZ2, TUT4, TWIST1, U2AF1, U2AF2, UBE2I, UBE3A, UBP1, UBTF, USF1, USF2, USF3, USP22, USP7, VCP, VDR, VEZF1, VSX2, WDR33, WDR5, WIZ, WRNIP1, WT1, WWTR1, XBP1, XRCC1, XRCC3, XRCC4, XRCC5, XRCC6, XRN2, YAP1, YBX1, YBX3, YEATS2, YEATS4, YY1, YY2, ZBED1, ZBED2, ZBED4, ZBED5, ZBTB1, ZBTB10, ZBTB11, ZBTB12, ZBTB14, ZBTB16, ZBTB17, ZBTB2, ZBTB20, ZBTB21, ZBTB24, ZBTB25, ZBTB26, ZBTB3, ZBTB33, ZBTB34, ZBTB37, ZBTB38, ZBTB39, ZBTB4, ZBTB40, ZBTB42, ZBTB43, ZBTB44, ZBTB46, ZBTB48, ZBTB49, ZBTB5, ZBTB6, ZBTB7A, ZBTB7B, ZBTB8A, ZBTB9, ZC3H10, ZC3H11A, ZC3H4, ZC3H8, ZEB1, ZEB2, ZFHX2, ZFHX4, ZFP1, ZFP14, ZFP2, ZFP3, ZFP30, ZFP36, ZFP36L2, ZFP37, ZFP41, ZFP62, ZFP64, ZFP69B, ZFP82, ZFP91, ZFX, ZFY, ZGPAT, ZHX1, ZHX2, ZHX3, ZIC2, ZIC5, ZIK1, ZKSCAN1, ZKSCAN3, ZKSCAN5, ZKSCAN8, ZMAT3, ZMAT4, ZMAT5, ZMIZ1, ZMYM2, ZMYM3, ZMYND11, ZMYND8, ZNF10, ZNF101, ZNF112, ZNF114, ZNF12, ZNF121, ZNF124, ZNF132, ZNF133, ZNF134, ZNF138, ZNF140, ZNF142, ZNF143, ZNF146, ZNF148, ZNF155, ZNF157, ZNF16, ZNF165, ZNF169, ZNF17, ZNF174, ZNF175, ZNF18, ZNF180, ZNF184, ZNF189, ZNF19, ZNF195, ZNF2, ZNF20, ZNF202, ZNF205, ZNF207, ZNF211, ZNF212, ZNF213, ZNF214, ZNF215, ZNF217, ZNF219, ZNF221, ZNF223, ZNF224, ZNF225, ZNF227, ZNF23, ZNF230, ZNF232, ZNF234, ZNF239, ZNF24, ZNF248, ZNF25, ZNF250, ZNF251, ZNF253, ZNF256, ZNF257, ZNF26, ZNF263, ZNF264, ZNF266, ZNF274, ZNF276, ZNF277, ZNF280B, ZNF280C, ZNF280D, ZNF281, ZNF282, ZNF292, ZNF296, ZNF3, ZNF30, ZNF300, ZNF302, ZNF311, ZNF316, ZNF317, ZNF318, ZNF319, ZNF324, ZNF326, ZNF329, ZNF331, ZNF333, ZNF334, ZNF335, ZNF337, ZNF33A, ZNF33B, ZNF34, ZNF341, ZNF343, ZNF346, ZNF347, ZNF350, ZNF354B, ZNF354C, ZNF362, ZNF366, ZNF367, ZNF37A, ZNF382, ZNF383, ZNF384, ZNF391, ZNF394, ZNF395, ZNF396, ZNF397, ZNF398, ZNF404, ZNF407, ZNF408, ZNF41, ZNF410, ZNF414, ZNF416, ZNF423, ZNF425, ZNF426, ZNF430, ZNF431, ZNF432, ZNF433, ZNF436, ZNF438, ZNF44, ZNF441, ZNF444, ZNF445, ZNF446, ZNF449, ZNF451, ZNF460, ZNF462, ZNF473, ZNF48, ZNF483, ZNF484, ZNF485, ZNF486, ZNF488, ZNF490, ZNF493, ZNF501, ZNF503, ZNF507, ZNF510, ZNF511, ZNF512, ZNF512B, ZNF513, ZNF514, ZNF518A, ZNF518B, ZNF521, ZNF524, ZNF526, ZNF529, ZNF530, ZNF532, ZNF543, ZNF544, ZNF547, ZNF548, ZNF549, ZNF550, ZNF551, ZNF552, ZNF555, ZNF556, ZNF557, ZNF558, ZNF560, ZNF561, ZNF565, ZNF569, ZNF57, ZNF570, ZNF571, ZNF572, ZNF574, ZNF576, ZNF577, ZNF579, ZNF580, ZNF583, ZNF584, ZNF585B, ZNF586, ZNF589, ZNF592, ZNF596, ZNF597, ZNF598, ZNF600, ZNF605, ZNF607, ZNF608, ZNF609, ZNF610, ZNF614, ZNF615, ZNF616, ZNF619, ZNF621, ZNF622, ZNF623, ZNF624, ZNF626, ZNF629, ZNF639, ZNF641, ZNF644, ZNF646, ZNF652, ZNF654, ZNF655, ZNF658, ZNF660, ZNF662, ZNF664, ZNF668, ZNF670, ZNF671, ZNF674, ZNF677, ZNF678, ZNF680, ZNF687, ZNF691, ZNF692, ZNF695, ZNF696, ZNF697, ZNF699, ZNF7, ZNF70, ZNF700, ZNF701, ZNF703, ZNF704, ZNF707, ZNF709, ZNF71, ZNF710, ZNF711, ZNF713, ZNF717, ZNF737, ZNF740, ZNF747, ZNF750, ZNF75A, ZNF76, ZNF761, ZNF764, ZNF766, ZNF768, ZNF77, ZNF770, ZNF772, ZNF773, ZNF775, ZNF776, ZNF777, ZNF778, ZNF780A, ZNF782, ZNF784, ZNF785, ZNF786, ZNF79, ZNF791, ZNF792, ZNF8, ZNF800, ZNF816, ZNF83, ZNF830, ZNF837, ZNF839, ZNF84, ZNF843, ZNF850, ZNF865, ZNF883, ZNF891, ZNF92, ZSCAN12, ZSCAN16, ZSCAN18, ZSCAN20, ZSCAN21, ZSCAN22, ZSCAN23, ZSCAN26, ZSCAN29, ZSCAN30, ZSCAN31, ZSCAN32, ZSCAN4, ZSCAN5A, ZSCAN5C, ZSCAN9, ZUP1, ZXDB, ZXDC, ZZZ3

Column: 41467_2025_62252_MOESM3_ESM.xlsx-1C-regulator
Genes (884): ADNP, AEBP2, AFF4, AGO1, AGO2, AHDC1, AHR, AKAP8, AKNA, ARID1B, ARID2, ARID3A, ARID3B, ARID4A, ARID4B, ARNT, ASH2L, ATAD3A, ATF1, ATF2, ATF3, ATF4, ATF5, ATF6, ATF7, ATM, ATOH8, BACH1, BATF, BCL11A, BCL11B, BCL3, BCL6, BCL6B, BCLAF1, BCOR, BHLHE40, BMAL1, BMI1, BRCA1, BRCA2, BRD4, CAMTA2, CAVIN1, CBFA2T2, CBFA2T3, CBFB, CBLL2, CBX1, CBX2, CBX3, CBX5, CBX8, CC2D1A, CCAR2, CDC5L, CEBPA, CEBPB, CEBPD, CEBPG, CEBPZ, CERS6, CGGBP1, CHAMP1, CHD1, CHD2, CHD4, CHD7, CLOCK, CREB1, CREB3, CREB3L1, CREB5, CREM, CSDE1, CTBP1, CTCF, CUX1, DDIT3, DDX20, DEAF1, DEK, DIDO1, DLX6, DMAP1, DMTF1, DNMT1, DNMT3B, DPF2, DR1, DRAP1, DZIP1, E2F1, E2F2, E2F3, E2F4, E2F5, E2F6, E2F7, E4F1, EBF1, EEA1, EED, EGR1, EGR2, EHF, EHMT2, ELF1, ELF2, ELF3, ELF4, ELK1, ELK3, ELK4, EMSY, EP300, EP400, ERF, ESR1, ESRRA, ETS1, ETV1, ETV4, ETV5, ETV6, EZH2, FEZF1, FOS, FOSB, FOSL1, FOSL2, FOXA1, FOXA2, FOXA3, FOXF2, FOXJ2, FOXJ3, FOXK1, FOXK2, FOXM1, FOXO1, FOXO4, FOXP1, FOXP4, FOXS1, FUBP1, FUBP3, FUS, GABPA, GABPB1, GABPB2, GATA1, GATA2, GATA3, GATA4, GATAD1, GATAD2A, GATAD2B, GFI1, GFI1B, GLI2, GLI4, GLIS1, GLIS2, GLMP, GMEB1, GMEB2, GPN1, GTF2A2, GTF2E2, GTF2F1, GTF2I, GTF3A, GZF1, HBP1, HCFC1, HDAC1, HDAC2, HDAC6, HDAC8, HDGF, HES1, HES2, HES4, HEY1, HHEX, HIC1, HINFP, HIVEP1, HLF, HLTF, HMBOX1, HMG20A, HMG20B, HMGA2, HMGXB3, HMGXB4, HNF1A, HNF1B, HNF4A, HNF4G, HNRNPH1, HNRNPL, HNRNPUL1, HOMEZ, HOXA3, HOXA5, HOXA7, HOXB13, HOXB5, HOXD1, HSF1, HSF2, ID3, IKZF1, IKZF2, IKZF3, IKZF5, ILF3, ILK, INSM2, IRF1, IRF2, IRF3, IRF4, IRF5, IRF9, ISL2, ISX, JRK, JUN, JUNB, JUND, KAT2B, KAT7, KAT8, KDM1A, KDM2A, KDM3A, KDM4B, KDM5A, KDM5B, KDM6A, KHSRP, KLF1, KLF10, KLF11, KLF12, KLF13, KLF16, KLF17, KLF4, KLF6, KLF7, KLF8, KLF9, KMT2A, KMT2B, KRABD5, L3MBTL2, LARP7, LBX2, LCOR, LCORL, LEF1, LIN54, LRRFIP1, MAF1, MAFF, MAFG, MAFK, MAX, MAZ, MBD1, MBD2, MBD4, MCM3, MCM7, MED1, MED13, MEF2A, MEF2D, MEIS1, MEIS2, MGA, MIER1, MIER2, MIER3, MITF, MIXL1, MLLT1, MLLT10, MLX, MLXIP, MNT, MNX1, MSX2, MTA1, MTA2, MTA3, MTF1, MTF2, MXD1, MXD3, MXD4, MXI1, MYB, MYBL2, MYC, MYNN, MYRF, MZF1, NAIF1, NANOG, NBN, NCOA1, NCOA3, NCOA5, NCOA6, NCOR1, NFAT5, NFATC1, NFATC3, NFE2, NFE2L1, NFE2L2, NFIA, NFIB, NFIC, NFIL3, NFIX, NFKB2, NFKBIZ, NFRKB, NFXL1, NFYA, NFYB, NFYC, NKRF, NKX3-1, NONO, NR0B2, NR1H2, NR2C1, NR2C2, NR2E3, NR2F1, NR2F2, NR2F6, NR4A1, NR5A1, NR5A2, NRF1, NRL, NSD2, OBI1, ONECUT1, ONECUT2, OSR2, OTX2, OVOL1, OVOL3, PAF1, PATZ1, PAWR, PAX5, PAX8, PAXIP1, PBX1, PBX2, PBX3, PCBP1, PHB1, PHB2, PHF20, PHF21A, PHF8, PHTF2, PITX1, PKNOX1, PLRG1, PLSCR1, PML, POGZ, POLR2A, POLR2G, POLR2H, POU2F2, POU5F1, PPARG, PRDM1, PRDM10, PRDM15, PRDM2, PRDM4, PRDM6, PREB, PRMT5, PTBP1, PTTG1, PYGO2, RAD21, RAD51, RARA, RARB, RARG, RB1, RBAK, RBBP5, RBFOX2, RBM22, RBM39, RBPJ, RCOR1, RCOR2, RELA, RELB, REPIN1, RERE, REST, RFX1, RFX3, RFX5, RFX7, RFXANK, RFXAP, RHOXF2B, RNF2, RORA, RREB1, RUNX1, RUNX3, RXRA, RXRB, SAFB, SAFB2, SALL2, SAP130, SATB2, SCRT1, SCRT2, SETDB1, SFPQ, SIN3A, SIN3B, SIX1, SIX4, SIX5, SKIL, SMAD1, SMAD3, SMAD4, SMAD5, SMAD9, SMARCA4, SMARCA5, SMARCC2, SMARCE1, SMC3, SNAI1, SNAPC4, SNIP1, SOX13, SOX18, SOX5, SOX6, SP1, SP110, SP140L, SP2, SP3, SP4, SP5, SP7, SPDEF, SPEN, SPI1, SREBF1, SREBF2, SRF, SRSF1, SSRP1, STAG1, STAT1, STAT3, STAT5A, STAT5B, STAT6, SUPT5H, SUZ12, TAF1, TAF7, TAL1, TARDBP, TBL1XR1, TBP, TBPL1, TBX18, TBX2, TBX21, TBX3, TCF12, TCF3, TCF7, TCF7L2, TCFL5, TEAD1, TEAD2, TEAD3, TEAD4, TEF, TFAP4, TFCP2, TFCP2L1, TFDP1, TFDP2, TFE3, TGIF2, THAP11, THAP12, THAP7, THAP8, THAP9, THRA, THRAP3, THRB, TIGD3, TIGD6, TOE1, TP53, TP63, TRAFD1, TRERF1, TRIM22, TRIM24, TRIM25, TRIM28, TSC22D2, TSC22D4, TSHZ1, TUT4, U2AF1, U2AF2, UBTF, USF1, USF2, USF3, VEZF1, WIZ, WRNIP1, WT1, XBP1, XRCC3, XRCC5, YBX1, YBX3, YEATS2, YEATS4, YY1, YY2, ZBED1, ZBED4, ZBED5, ZBTB1, ZBTB10, ZBTB11, ZBTB12, ZBTB14, ZBTB17, ZBTB2, ZBTB20, ZBTB21, ZBTB24, ZBTB25, ZBTB26, ZBTB3, ZBTB33, ZBTB37, ZBTB38, ZBTB39, ZBTB4, ZBTB40, ZBTB42, ZBTB43, ZBTB44, ZBTB46, ZBTB48, ZBTB49, ZBTB5, ZBTB6, ZBTB7A, ZBTB7B, ZBTB8A, ZBTB9, ZC3H11A, ZC3H4, ZC3H8, ZEB1, ZEB2, ZFHX2, ZFP1, ZFP14, ZFP3, ZFP36L2, ZFP37, ZFP41, ZFP62, ZFP64, ZFP69B, ZFP82, ZFX, ZFY, ZGPAT, ZHX1, ZHX2, ZHX3, ZIC2, ZIK1, ZKSCAN1, ZKSCAN3, ZKSCAN5, ZKSCAN8, ZMAT3, ZMAT4, ZMIZ1, ZMYM3, ZNF10, ZNF101, ZNF112, ZNF114, ZNF12, ZNF121, ZNF124, ZNF133, ZNF134, ZNF138, ZNF140, ZNF142, ZNF143, ZNF146, ZNF148, ZNF157, ZNF16, ZNF165, ZNF169, ZNF17, ZNF174, ZNF175, ZNF18, ZNF180, ZNF184, ZNF189, ZNF19, ZNF197, ZNF2, ZNF20, ZNF202, ZNF205, ZNF207, ZNF211, ZNF212, ZNF214, ZNF215, ZNF217, ZNF219, ZNF221, ZNF223, ZNF224, ZNF23, ZNF230, ZNF232, ZNF234, ZNF239, ZNF24, ZNF248, ZNF25, ZNF251, ZNF253, ZNF256, ZNF257, ZNF26, ZNF260, ZNF263, ZNF264, ZNF266, ZNF274, ZNF276, ZNF280B, ZNF280D, ZNF281, ZNF292, ZNF296, ZNF3, ZNF30, ZNF302, ZNF311, ZNF316, ZNF317, ZNF318, ZNF319, ZNF324, ZNF326, ZNF329, ZNF331, ZNF333, ZNF335, ZNF337, ZNF33A, ZNF33B, ZNF34, ZNF341, ZNF343, ZNF350, ZNF354B, ZNF354C, ZNF362, ZNF366, ZNF367, ZNF37A, ZNF383, ZNF384, ZNF391, ZNF394, ZNF395, ZNF397, ZNF398, ZNF404, ZNF407, ZNF41, ZNF414, ZNF416, ZNF423, ZNF426, ZNF430, ZNF432, ZNF433, ZNF436, ZNF44, ZNF441, ZNF444, ZNF445, ZNF446, ZNF449, ZNF451, ZNF460, ZNF462, ZNF473, ZNF48, ZNF483, ZNF484, ZNF485, ZNF488, ZNF490, ZNF501, ZNF503, ZNF507, ZNF510, ZNF511, ZNF512, ZNF512B, ZNF513, ZNF514, ZNF518A, ZNF526, ZNF530, ZNF543, ZNF544, ZNF547, ZNF548, ZNF549, ZNF550, ZNF555, ZNF556, ZNF557, ZNF558, ZNF560, ZNF561, ZNF569, ZNF57, ZNF570, ZNF572, ZNF574, ZNF576, ZNF577, ZNF579, ZNF580, ZNF583, ZNF584, ZNF585B, ZNF586, ZNF589, ZNF592, ZNF596, ZNF597, ZNF598, ZNF600, ZNF607, ZNF608, ZNF609, ZNF610, ZNF614, ZNF615, ZNF616, ZNF619, ZNF623, ZNF624, ZNF626, ZNF629, ZNF639, ZNF644, ZNF646, ZNF652, ZNF654, ZNF660, ZNF664, ZNF674, ZNF677, ZNF678, ZNF680, ZNF687, ZNF691, ZNF692, ZNF695, ZNF697, ZNF7, ZNF700, ZNF701, ZNF703, ZNF704, ZNF707, ZNF709, ZNF710, ZNF713, ZNF717, ZNF737, ZNF740, ZNF76, ZNF761, ZNF764, ZNF766, ZNF768, ZNF770, ZNF772, ZNF773, ZNF775, ZNF776, ZNF777, ZNF778, ZNF782, ZNF784, ZNF785, ZNF786, ZNF79, ZNF791, ZNF792, ZNF800, ZNF83, ZNF830, ZNF837, ZNF839, ZNF84, ZNF843, ZNF850, ZNF865, ZNF891, ZSCAN12, ZSCAN16, ZSCAN18, ZSCAN20, ZSCAN21, ZSCAN22, ZSCAN23, ZSCAN26, ZSCAN29, ZSCAN30, ZSCAN31, ZSCAN32, ZSCAN4, ZSCAN5A, ZSCAN5C, ZSCAN9, ZXDB, ZXDC, ZZZ3
